Source: Rummagene, which extracts columns of genes from supplementary tables. Genes are given as human symbols even where the study used another organism, and not in the table's order.

Genes (606): H2AC14 RASA4B CYP2S1 WIZ CLSTN3 SCP2 G2E3 GMNN SEMA6D TBC1D19 TRPM4 EEF1E1 BORCS6 CASZ1 PLOD1 RIOK2 CEBPB PLXNB2 PSMA3 ERN1 NXT2 COXFA4 SNRPG NUPR1 PLCH2 TIA1 ZFP36 CDC26 COL27A1 ADAMTSL2 ECM1 SPDYE2 H6PD ADGRE2 SMIM45 TMEM14A PLXNA3 TLCD2 GPR160 SUSD2 CETN3 TRPV3 HCK CCNE2 NATD1 B3GNT4 FUS ZNF319 PHF14 MT-CO1 CBX3 USH1G SLC12A4 SHLD2 JKAMP C2orf76 DDX1 TMCC2 NPM1 BORA ZNF516 MRPL15 TMEM175 GADD45B KREMEN2 PCDH1 NR1D1 MMP25 TAF9B CLCF1 PIK3IP1 CYCS TMC8 ATXN2L KIF21B PPP2R5B NOTCH1 MNMIP1 FCGR3A SYCP2 YPEL2 DUSP8 ZNF579 HOXC10 SPC25 SRFBP1 CLCN6 PPP1R15A RAB43 HERPUD1 BAZ2A DYRK1B CAB39L PRR36 SS18L2 OTUD6B PLD3 TGDS DNAJC15 SLC48A1 CAMK2N2 FBXO32 UTP11 QSOX1 SLC26A11 WDR75 ZNF385C KIF11 MYC DOCK6 DDIT4 PPP4R2 HMGB1 PRKCSH AFP LAMB2 FRS3 ARHGAP9 NRBP2 FCN1 NDC80 NUP35 CLSTN1 TSPAN33 TXNDC9 BRIX1 PI4K2A MED7 SEMA7A MMAA SLC25A25 SEC62 SLC2A11 LIF FASTKD2 HBEGF YBX2 TRMO AKAP8L TRMT10A NFKB2 DLGAP5 SLC9A1 CTSD TPRKB CDKN1A LHFPL5 COPS5 LRR1 LDB3 S100A3 CHPF TEX30 TMEM268 PLAUR ACADM TMX1 ORAI3 CXorf58 NPIPA9 UTP15 PARPBP WDR35 C17orf113 PPP1R3B TBC1D17 CENPK C12orf60 COMMD10 SNX33 UBE2V2 YAE1 NUF2 ASNSD1 SRSF6 MAPK8IP3 TBX6 KIFC2 CFI ZNG1B MAGOH SERTAD2 R3HDM2 TXNIP GSDMB NOL11 NOC3L PSMA4 CIP2A GAA GP1BB DHX15 NEO1 SRSF2 H2BC26 ESCO2 ANP32E SEPTIN7 GAB2 ZNF267 LURAP1L MRPL1 CRBN COMMD8 CYB5R4 H2AZ1 H2AC20 CRY2 ANGEL1 NCKAP5L IMPA1 MRPL50 MXD1 ZNF580 ABL1 MUC3A RABGGTB METTL18 FOS ANO8 NSUN3 RBX1 FOXC1 TRDMT1 MRPS18C RAD18 LRP1 DHX29 XRCC4 EPHB3 MRPL36 BRCC3 IL22RA1 LPAR5 ALG5 ITGAE MOB4 FLYWCH1 LMTK3 CHAC2 MSH2 ZFYVE1 HAUS1 ATF3 TOMM5 GPATCH11 TIMM21 VMAC FEN1 ZNF239 MT-ND6 HSF4 CORO7-PAM16 NFIL3 INHBE IRAK2 ZNF70 SLC6A9 TRIM71 RBM34 BRD4 NAT16 DNA2 RSRP1 DCPH1 SYT11 WHRN LUC7L3 SV2B BCL9L SLC7A8 MTERF2 PTGS1 IL21R NFE2L1 RAB11FIP5 TBC1D2B CNNM4 TIPIN PRR12 VEGFA MTREX CCDC138 SLC27A1 SLC5A5 STAG3 NAA80 HSPA14 HSPE1 HBB TIMM17A LSM3 DLEU7 PAK4 IL11 ACVR1B RWDD3 FCGR3B FGF21 BCL2L11 BTG1 BHLHE40 BBC3 MRPL13 GPT2 FBF1 SFPQ NICN1 HSP90AA1 PLA2G15 LTBP4 AHDC1 OLFML2A NPC1 PSMA2 SESN2 CSPG4 CCDC200 RND1 SMC2 FOSB NCAPG VAMP2 OBI1 FGL2 SPNS2 LIN9 CNFN DNMBP SLC44A2 PRAP1 SLF1 NUSAP1 RARS1 FASTKD3 LDAF1 TPTEP2-CSNK1E NOL8 FKTN MAPKBP1 ERFE SETMAR TSC22D3 OSR2 LENG8 CSRNP1 MRPL47 P3R3URF-PIK3R3 KLHL25 ENY2 FSAF1 PRDM1 SREBF1 PIEZO1 ZNF484 SEC61G VGF EHD2 TATDN3 PBK PHLDB3 ADGRD1 ICAM5 TSNAXIP1 MAGOHB ITGB3BP GABPA PLXNB3 SLC29A2 KBTBD3 SLC44A4 PAK1IP1 LMF2 VDAC3 NOP58 DBP POMP SNRPE MRE11 H2BC21 UPK3BL1 ERCC6L ALG14 MCM8 LEPR WBP4 TMEM221 CDKN2B DRD4 PDS5B FBXL8 EPHA2 PAQR5 CAPZA2 LSAMP PCDHGA10 HSD11B2 APOL3 BCL6 NDUFAF5 ADM2 NDUFS4 DCST2 SUSD6 LAMA1 ZNF223 SLC46A1 PER1 HMGN3 SPDL1 BCLAF1 AMD1 GPC2 RHBDD2 PXK HNRNPH2 C4BPB EXOSC9 MAN2B1 PLK5 NDUFAF4 PTGDS MATR3 ZNG1A IFNLR1 PRAF2 VN1R1 RPGR HCN3 ARHGAP33 SOX9 HSPA8 GADD45A APOB CALM2 ZNF181 RPS27A SLC35B3 KIF15 ZNF609 TAP2 GDF15 EIF3E HS2ST1 PLK3 RECQL RNF24 PCDHGA7 SGSH SLC1A4 NAT1 ING3 PML THOC1 PPARD TMEM126A STIM1 QPCTL CEBPZ C5AR1 PGPEP1 SPPL2B HLA-DRA LAMA5 BET1L ITIH2 SRSF3 CCT8 TTK ITPRIP AKNA PSMC6 ASIC1 DDX18 GRN PPWD1 NME7 PSMC2 CUL7 INHBC MARK4 HILPDA PIM1 AP5M1 GMFB SRSF7 SYT5 TEF CKS2 SNRPB2 DAGLB EIF4E DHX9 PCDHGB7 ALB SDK1 TRA2A TPP1 SRSF10 CISD2 SCAI SRSF1 MEF2D BCORL1 FASN TRMT10C KLF7 SETD9 BRMS1L NHSL1 PLEKHG5 CCDC120 ZFYVE16 ATP5F1E DYNLT3 TMEM198 GRIN2D KDM6B GPRC5A THUMPD1 LTBP2 PHF21A ZNF710 CHURC1 ADSL LDLR SNRPD1 ATP13A1 ECHDC1 GNL2 TSNAX SPRED3 DPH3 LTB4R2 HAT1 KMT2B LAT2 SUB1 ZDHHC8 HECA ARSA HSPG2 OSBPL7 EME2 GMIP RPA3 TEFM SUV39H2 CISH CIDEC PLOD3 NDUFA5 KLF10 RREB1 SUGT1 VANGL2 STAG1 MUTYH FAM234B DDX3X RBIS PUS7L TLE3 MAN2A2 SLC7A1 CRAMP1 CELSR2 LRRC40 ZSWIM4 HBA2 C15orf62 CACYBP HNRNPA2B1 TMEM35B POM121L2 TXN H4C4 YPEL1 PUM3 CITED2 TWF1 RANBP6 AGGF1 SLC43A1 CAMSAP3 ZFAND4 VSIG10L GPR180 HELZ2 NR4A1 SALL2 ZFPM1 DNAJA1 ANLN AQP3 PCDHAC1 NOXRED1 GON7 FAM111B KMT2D OTOF SLC8B1 TM7SF2 ZNF333 ALG6 DCTN6
Column: 41598_2025_98989_MOESM5_ESM.xlsx-Sheet1-gene

Genes (59): CASP8 CCNE1 ATRIP TP53AIP1 CREB1 H2AX RFC1 BAX FANCD2 RB1 CDK6 PMAIP1 SFN TLK1 PIDD1 CDK5 TNFRSF10B RAD50 CASP3 HUS1B DDB2 ATM TP53 CDK4 PRKDC SMC1A BRCA1 ATR RRM2B NBN CHEK2 RAD9A AKT1 CDK1 CDK2 CCND2 RAD17 CCNB3 CCNB2 TLK2 CASP9 CHEK1 RAD52 FAS GADD45G BID CDKN1B CCNB1 MDM2 E2F1 RAD51 CCND3 APAF1 RAD1 CDC25C CDC25A SESN1 CCND1 RPA2
Column: 41598_2025_98989_MOESM6_ESM.xlsx-Sheet_1-Only_DDRs

Genes (596): TXNIP NFIL3 FEN1 KMT2D SEMA7A CCT8 TBC1D17 THUMPD1 LAMA1 TMEM198 PLXNB2 ERCC6L SLC5A5 FBXO32 KIF11 WDR75 SLC44A4 KREMEN2 TEX30 EIF3E RNF24 SLC9A1 TSNAXIP1 TSPAN33 ERFE MARK4 DUSP8 NUF2 TRIM71 H2AC20 KMT2B KBTBD3 GPC2 RWDD3 BAZ2A PLK3 FBXL8 XRCC4 PBK STIM1 CLSTN1 ANO8 TBC1D19 LMTK3 NPIPA9 CLSTN3 TRA2A IL11 SLC27A1 PRAF2 EXOSC9 IL22RA1 MMAA GDF15 H2AZ1 OSR2 OLFML2A KIFC2 PAK1IP1 MNMIP1 HNRNPH2 RBIS IRAK2 UPK3BL1 RHBDD2 PSMA3 LIF RND1 CENPK OSBPL7 LAT2 SLF1 ZNG1B SRSF10 TRDMT1 KIF15 NOTCH1 BCORL1 ZFYVE1 HSD11B2 FSAF1 ADAMTSL2 FRS3 KDM6B SPRED3 BORA HAT1 PLOD1 TLE3 OBI1 DNA2 TPP1 CRAMP1 TIMM21 YPEL2 LAMB2 LURAP1L TSNAX CBX3 SYT11 ACVR1B SLC12A4 MSH2 HS2ST1 VMAC GSDMB HLA-DRA TIMM17A C2orf76 SEPTIN7 FCGR3B ZNF333 SUV39H2 CKS2 DNAJA1 PHF21A TAP2 NR1D1 FUS EIF4E DLEU7 PCDHGA10 NSUN3 DHX29 VANGL2 PLAUR NOC3L TM7SF2 RREB1 UTP15 HMGB1 KLHL25 VAMP2 ACADM SPDYE2 ZDHHC8 PRR36 SEMA6D QPCTL PRDM1 MAGOH ITGB3BP ATF3 VEGFA TIPIN CAPZA2 MRPL1 SETMAR DOCK6 RANBP6 SS18L2 ZNG1A EPHA2 CEBPB LAMA5 ALG14 METTL18 KLF7 TRMO RIOK2 SYCP2 PGPEP1 MT-ND6 GMIP RARS1 LEPR DRD4 YBX2 H2BC21 HCK CAMSAP3 SUGT1 PLXNB3 ING3 SGSH PI4K2A BTG1 MRPS18C COL27A1 NHSL1 TMC8 RPA3 C15orf62 ANP32E MTREX PLD3 CFI ADM2 MAN2A2 PSMC2 DDX18 TGDS THOC1 CTSD C5AR1 ZNF319 SREBF1 SLC48A1 ZFP36 ADGRE2 C12orf60 GPR160 LRP1 SLC43A1 PIEZO1 ARSA ZNF267 PUS7L DCTN6 ZNF609 FGF21 PLOD3 HMGN3 HSPA14 LPAR5 CCDC120 CCDC200 DHX15 ASIC1 IL21R GP1BB TMEM126A YAE1 NCAPG ZNF516 LRR1 FGL2 INHBC CYP2S1 ANLN CRY2 ASNSD1 PAK4 MATR3 ECM1 SRSF2 RAB43 PPARD ZFAND4 APOL3 HBB CXorf58 SLC25A25 BCLAF1 CISD2 SOX9 RPS27A PPP1R15A FOS STAG1 RECQL LTBP4 DDX1 P3R3URF-PIK3R3 TMEM175 FKTN PRAP1 TXNDC9 SERTAD2 LRRC40 B3GNT4 G2E3 TRMT10C DDX3X BCL2L11 RASA4B TMEM14A TLCD2 SLC7A1 TTK NRBP2 NOP58 HAUS1 ESCO2 GPRC5A SUSD6 PSMA4 TWF1 DYRK1B PXK GMNN TMEM268 ORAI3 DHX9 MRPL36 VGF FASTKD2 BRCC3 ZNF385C ITIH2 AQP3 FCGR3A SCP2 GMFB ALG5 RSRP1 CDKN2B ECHDC1 DNMBP NPM1 ZSWIM4 APOB FAM111B IMPA1 ZNF239 PPP4R2 ARHGAP33 HBA2 PLA2G15 SLC46A1 SHLD2 PDS5B DBP CIP2A SRSF7 LTB4R2 GON7 STAG3 SMC2 TBX6 PCDH1 ALG6 MRPL47 ZFYVE16 FAM234B WBP4 CLCF1 CUL7 TMEM221 H4C4 AFP HBEGF PPP2R5B GAB2 H2AC14 LDAF1 GRN FASN NDUFAF4 C4BPB SPPL2B USH1G ZFPM1 TIA1 DAGLB SEC62 MCM8 TMCC2 NEO1 CCDC138 NDUFS4 SNRPB2 RABGGTB TATDN3 SRSF3 WIZ NICN1 QSOX1 SRFBP1 PSMC6 SRSF1 NATD1 SYT5 NR4A1 ENY2 HSPG2 CHURC1 LMF2 ZNF579 COPS5 PIM1 PCDHAC1 TXN MXD1 ADSL CETN3 MRPL15 NOL11 CAB39L NME7 DNAJC15 PPP1R3B FOXC1 BRIX1 GPR180 VSIG10L LSAMP CIDEC CELSR2 LHFPL5 SFPQ SLC1A4 H6PD SALL2 EME2 PER1 PARPBP CASZ1 AKAP8L KLF10 HSPA8 HCN3 LUC7L3 POM121L2 MAPK8IP3 CSRNP1 GAA SLC26A11 CDC26 ZNF580 CAMK2N2 CISH CALM2 ZNF484 PLK5 PAQR5 ITPRIP DYNLT3 TBC1D2B ZNF181 TAF9B SLC2A11 NUSAP1 PHLDB3 BRMS1L SNRPG HSP90AA1 BCL9L LDLR PUM3 BET1L DCPH1 CITED2 UTP11 NUPR1 TRPV3 MOB4 PLEKHG5 MAPKBP1 MMP25 MTERF2 VDAC3 HELZ2 COMMD10 WHRN MRPL13 LTBP2 NAT1 ATXN2L WDR35 SPC25 LDB3 FCN1 HOXC10 TEFM TSC22D3 KIF21B SLC6A9 NFE2L1 PCDHGA7 JKAMP MEF2D SLC44A2 NOXRED1 RPGR DPH3 PRKCSH ERN1 CSPG4 SUB1 UBE2V2 C17orf113 CYB5R4 LIN9 CEBPZ RBM34 YPEL1 GRIN2D ARHGAP9 IFNLR1 CRBN AHDC1 SLC7A8 CHAC2 CHPF VN1R1 BHLHE40 AKNA BORCS6 FLYWCH1 FASTKD3 ICAM5 LENG8 CLCN6 SUSD2 SNX33 EHD2 PSMA2 AMD1 DLGAP5 NUP35 PTGS1 TEF COMMD8 DCST2 SLC29A2 MAGOHB ALB ITGAE PRR12 SLC8B1 PHF14 FBF1 NAA80 TMX1 SRSF6 FOSB HILPDA SNRPD1 INHBE ZNF223 SPNS2 ATP5F1E OTUD6B MED7 TPRKB ATP13A1 PTGDS R3HDM2 SETD9 NAT16 SESN2 NDC80 RAB11FIP5 NDUFA5 SLC35B3 TPTEP2-CSNK1E HECA TOMM5 MAN2B1 PPWD1 HSF4 SMIM45 SCAI GPT2 MT-CO1 HSPE1 TRMT10A NFKB2 COXFA4 NXT2 GNL2 ZNF710 MRPL50 HNRNPA2B1 ZNF70 CACYBP MUC3A NOL8 PCDHGB7 S100A3 CORO7-PAM16 GPATCH11 SEC61G PIK3IP1 SV2B TRPM4 RBX1 NPC1 CNFN AGGF1 H2BC26 SNRPE PLXNA3 GABPA EPHB3 MUTYH NDUFAF5 HERPUD1 OTOF LSM3 BRD4 SPDL1 DDIT4 NCKAP5L CNNM4 PLCH2 BCL6 SDK1 ANGEL1 RAD18 POMP EEF1E1 AP5M1 TMEM35B ADGRD1
Column: 41598_2025_98989_MOESM6_ESM.xlsx-Sheet_1-Only_HNSCC-HNSCC_DDP

Genes (10): CDKN1A ABL1 CCNE2 GADD45B CYCS PML BBC3 MYC GADD45A MRE11
Column: 41598_2025_98989_MOESM6_ESM.xlsx-Sheet_1-DDRs_AND_HNSCC-HNSCC_DDP

Genes (74): RNF8 SWSAP1 NSMCE2 XAB2 PPP4R4 PRPF19 MRE11 HFM1 ELOC XRCC6 GADD45G RPA4 YWHAB APEX2 MAD2L2 MGMT XPA PNKP ZSWIM7 APTX MPLKIP TREX1 GTF2H5 NUDT18 ELOB ELOA ALKBH3 SMUG1 ALKBH2 NTHL1 POLD4 APLF SPO11 PARP3 HES1 POLN EID3 SWI5 PTEN MPG POLD2 TELO2 HUS1 SLX1A NSMCE1 DNTT FANCG FAAP100 CDK7 SLX1B POLB RDM1 ENDOV PPP4R1 GTF2H4 ERCC2 H2AX ERCC1 FAAP20 GTF2H2 PPP4C UBE2B NUDT1 ATRIP MRPL40 CDC25B AEN TREX2 BABAM1 NEIL1 BABAM2 MMS19 ABRAXAS1 NEIL2
Column: 41598_2025_98989_MOESM10_ESM.xlsx-Sheet_1-Only_DDR_Genes

Genes (843): ANXA2 MRPL15 SCARB1 HK1 SLCO4A1 ERFE RIDA RPS3A SLC8B1 NUPR1 MED15 TFAP2A CDC26 PIM3 PCDHGA10 ADGRD1 MTRES1 SOX9 CROT SLC6A9 TM7SF2 GPT2 MRPL11 EMC3 C12orf60 TRPV3 EEF1E1 NOCT LTB4R2 PSAP LDB3 SLC35F6 MYO18A MAN1B1 UPK3BL1 RPL21 CAMK2N2 IFTAP UTP3 CRLS1 CHPF CISD2 RPL6 TOMM7 H2AC20 UCHL3 HOXC10 ZNF276 DNAJB2 BBC3 BHLHE40 LEPR CBX4 LSAMP BBS1 PCDHGB7 RPL26L1 SLC29A2 KATNB1 SPNS2 MT-CO1 GNG10 VAMP2 GTF2A2 GPRC5A DNAJC30 PLOD1 WDR70 SCAMP2 DCTN6 UBAP1 KCTD11 BCAR3 SPTBN2 PLK5 MRPL51 LAT2 SUCLA2 TBX6 NECTIN2 WBP2 DNAJC19 MAPKAPK2 TM2D2 IL1R1 RAB5B SYT11 MRPS18C QSOX1 ENC1 CCDC200 TMCC2 TRIAP1 MRPL22 TMEM79 MMP25 UGP2 TMEM221 TECPR1 H2AC14 RPS27A ADK NUSAP1 TBC1D19 SLC5A5 SIAH1 BAIAP2 ATG10 LMF2 C17orf113 ATP6V0E1 PPIA MOGS TMEM63B DEF6 INPPL1 CMPK2 CISD1 IFNLR1 IFT25 KGD4 MRPS23 LZTR1 CUL7 ALG5 PSMA3 MT-ND5 CEP170B MXI1 MAP3K6 SESN2 UQCRH MT-ND4 NDUFA9 AKAP8L MAP4 TSPAN5 RPF2 RHBDD2 KMT5C TXNIP LPAR5 ARHGAP32 SH3BP2 CCT2 CAB39L SNX10 C15orf62 GGT7 SV2B GDF15 NATD1 FHOD1 BORCS6 KDELR1 RPL39 BTN3A1 RPL14 RANBP1 PTGS1 LMTK3 LSM1 TSPYL4 NFU1 SMAGP NUCB1 ZNF580 MAP9 UXT SLC27A4 DLGAP4 LZTS3 TMA7 P3R3URF-PIK3R3 KLF7 CHPF2 EEF1AKMT3 NDUFAB1 RGL2 CENPW ANKZF1 TXNDC9 EIF2B3 RIPOR1 MICOS10 SGSH PUM3 ZNRF1 SUB1 AGRN RND1 COX7A2 HPF1 DCST2 COA3 ZSCAN31 COX7B ITGAE BLTP3A RPS24 SLC48A1 SLC26A11 TARDBP TOM1 TXN SNRPE DNMBP YARS2 PTGDS GALNS FAM193B LRP1 SF3B6 BLOC1S3 FBXO31 SNRPA1 PTRHD1 PRR36 ARHGAP9 PPP1R3B PLA2G6 CTNNAL1 SLC7A8 ADGRE2 PLEKHG5 OTOF FBXO46 ZDHHC9 CIDEC COMMD6 AFP FOSB DTX2 ELOC DMWD HSD11B2 WNK2 LAMTOR5 MTHFR TLCD2 CITED2 VMAC LSM3 RPP30 CISH DNAJC15 ORAI3 KIFC2 ADSL LURAP1L RAMAC SHISA5 TBC1D17 RPL34 DUSP8 NCKAP5L TUFT1 SEC11C OSTC TCEAL9 SLC39A7 ARL6IP5 VN1R1 NDUFAF4 RPL11 SPPL2B MIDN WFS1 CTSD STIM1 HMGA1 RPS13 DEPDC7 HEXA ZDHHC8 ZNF319 ZNG1B GAB2 APOB PTS B3GNT4 ALG14 PCDH1 PLTP INHBE ATP6AP1 NFKB2 RPP40 QPCTL FOXC1 CHCHD1 RWDD1 TMEM14B RPS17 CEBPB CBARP NME7 MNT NDUFS4 SLC1A5 CLSTN1 YPEL1 LTBP4 PTRH2 EXT1 MRPL27 ENY2 TIMM17A ATP5F1E TOMM6 FBXO4 JAG2 GRINA COX16 MCTS1 CSPG4 SDC4 NDUFV2 PLXNA3 KDM6B SLC7A1 NOMO1 PPP1R26 HMGB3 PCDHGC3 SOD1 GCSH PACS1 MRPL32 APLP2 RPL23 AHNAK2 CUTC SMIM45 MT-ND6 TSC22D1 ZNF385C ITIH2 AQP3 MNMIP1 GSDMB LSM6 ZFPM1 PI4K2A CMSS1 CYTH3 SLC25A22 SEMA7A MAGEA6 DPH3 PNPLA2 TAP2 NR4A1 TPP1 RPL7 PSMA4 SIVA1 UQCRB PARP10 MRPS28 PPA2 VDR ECM1 RPS7 COPS9 RWDD3 GEMIN6 RPL31 NIFK DBI PLBD2 CSRNP1 STK39 MOAP1 POLR3G DBNDD1 PGPEP1 DCAF5 BCAP29 ZFP36 SLC27A1 CSNK1E MINDY1 EPHB3 SCO2 TIMM10 VEGFA STX16 APOL3 PIM1 UBOX5 PPP1R18 FCN1 CAMSAP3 NPM1 ZNF579 GADD45B TSPAN33 PML FRS3 EXTL3 NEU1 ATF3 CORO7-PAM16 BOLA2-SMG1P6 PYURF UQCRQ MRPL48 CNPY2 NR1D1 LARP6 CCDC120 SF3B5 FAM131A TMEM198 C1R PPARD SUGT1 HEATR3 MT-ND2 LTBP2 TNK2 H4C4 NOP10 CUEDC1 HLA-C TSNAXIP1 DGCR2 SEC61G GDI1 TMEM161A KLHL25 NISCH SLC35A1 DCTPP1 RBM34 TSPYL2 TUBB4B CCDC90B MRPL17 OLFML2A EIF4E2 SLC43A1 GP1BB MALSU1 SNX33 ZNF254 CYCS ATPSCKMT TRIM71 TSC22D4 HINT1 HNRNPH2 NAA60 RASA4B TCEAL1 ALB IL22RA1 CYP2S1 GGPS1 FGL2 KBTBD3 KYAT3 HELZ2 PRKCSH MAGOHB MT-ND1 TMEM115 TDRD3 SNRPG TMEM258 CCS RDH14 SAAL1 COTL1 WHRN COX7C TAF9 CCT4 PRDX1 ID1 CLSTN3 TMEM131L TRPM4 ZFPL1 KIAA1549 TRMT1 RPS12 PLA2G15 TAPBP GGA1 ITPKC RPL27 NPIPA9 CXorf58 FAM234A SAMM50 RAB11FIP5 RRS1 ZNF777 PIGQ ZNF239 HERPUD1 PPP2R5B ST3GAL1 HSBP1 ERH ATP5MC3 EFNA5 MUC3A ATG13 KCTD2 MANBA FGF21 FCGR3A CBR1 TMEM175 NICN1 POR KREMEN2 UAP1 PLCH2 CLBA1 IL21R RBIS GRN NDUFA6 PARP6 ACP2 EPHA2 RBM8A GON7 ESD HLA-DRA ECHDC1 HSF4 FLOT2 GLG1 NAE1 C4BPB BID RBM7 YARS1 SLC46A1 TMEM259 NAA80 SMIM30 ATP5PF SELENOK OXSM IL11 PFDN4 ATP6V0A1 PHF1 USH1G SPG7 MYL12A LAMB2 RSRP1 MED29 FKBP3 CNPPD1 WASHC3 DYNLT3 RPL24 PRAF2 DDIT4 TBC1D10A PIEZO1 SLC12A4 HSPE1 GFOD1 PLEKHM1 CGRRF1 ZNG1C TSLIG3A ZBTB22 FUNDC2 DYNLL1 UTP14A PRAP1 PBXIP1 OSBPL7 LRP4 BCR SCAMP4 PLOD3 HSPA8 VSIG10L BOLA3 SLC1A4 ICAM5 ADM2 POM121L2 NOP16 SLC39A13 NAT16 UBE2H MRPL14 NDUFA5 SUSD2 LTB4R RBMS2 NOL12 ITPRIP ZFYVE1 TMC8 FLYWCH1 EML3 ASIC1 ZNF282 RABGGTB BRMS1 BTG1 KATNBL1 LDHB MRPS21 KLF6 NRBP2 MRPL36 YPEL2 MRPL13 RPL30 CDKN2B DPAGT1 SEMA6D PCDHGA7 SLC75A1 TRIM62 TFE3 EFNA1 RPS27L HCK POMP C11orf68 NACA APOBEC3F C5AR1 MTERF2 S100A3 RAB1A BET1L H2BC21 EXOSC4 SYT5 COL27A1 SCYL1 LPIN1 COPS8 RTL8C GAA SLC44A4 SDHD KIRREL1 MYC PDCL3 STK10 ZNF865 GIT1 GRIN2D OST4 PIGT HECA SS18L2 COMMD8 ASNSD1 GJA3 TIMM8B CCNE2 RPL26 IRAK2 RARS1 CFI DBP MRPL47 LIF YAE1 WDR24 GSKIP RSL24D1 DAGLB LDAF1 SIAH2 DYRK1B EPHX1 NFIL3 MED7 LSM5 SSBP1 ARSA ATP5MK RPL35A TMEM179B DOCK6 C2orf76 ATP6V0C AMFR ATP5PD NAA38 CHMP5 COXFA4 ZYX AGAP6 AXIN1 PLD3 PLD2 AP1B1 ATP5MJ FCGR3B GPR160 HIBCH MXD1 FUCA1 RNF24 RPL36A TMEM126A HBA2 PAQR5 B4GALNT3 PTGFRN PRDM1 NDUFB6 SPRED3 GM2A B4GALNT4 ACTR10 PLAUR PIGY NDUFAF5 TIMM8A OSR2 XYLT2 VGF PCDHAC1 TMEM35B KIAA0319L HLA-E LAMA1 RPS23 TLE3 BAG2 POMT1 EPN1 MRPL20 HMGN3 ZBTB7B EHD2 ZNF408 SNRPD1 RHOF DHCR24 KLF10 PHLDB3 RARA NECTIN1 MTHFS HBEGF F2R DLEU7 SH3PXD2A MARK4 FBXL8 TPTEP2-CSNK1E MAGOH NDUFS5 PNP PPP1R15A EBNA1BP2 NDUFAF8 BLOC1S2 BRIX1 MAPK8IP3 ZNG1A IER5 ULK3 CDC16 ATP5PO MYL6 SRP19 PLEKHG3 FBRS PLCB3 AMPD2 NDUFB2 DNAJA1 SNRPB2 GTF3C6 UQCR10 CDKN1A H2BC26 AK6 FLNB PSMA2 FOS CNFN FBF1 PXDC1 OS9 MTIF3 C1D GUSB AOPEP RPL37 ATP5F1C CLCF1 C1orf159 TOMM5 HBB PIK3IP1 TPRKB POLRMT ADAMTSL2 DRD4 SLC2A8 RPL9 TNFRSF1A HSD17B11 TSC22D3 HILPDA TMBIM4 SLC9A1 RRBP1 TEF SLIRP FBXO32 SLC2A11 ATP6V1G1 ZNF598 DRG1 ANAPC10 SUPT4H1 CNIH4 CRIPT ZNG1E MRPL1 INHBC CENPS CEP131 SNRNP25 TRIM11 MBOAT7 ZBTB48 BCL11B
Column: 41598_2025_98989_MOESM10_ESM.xlsx-Sheet_1-Only_HNSCC_HNSCC_DDP

Genes (145): FAN1 FANCC RAD9A ATM MLH3 CDC25C TOP3A GTF2H3 UBE2A DMC1 SMARCAD1 FANCI NUDT15 DCLRE1A TOP3B GEN1 LIG4 RPA2 RAD54L DDB1 FANCF RPA1 RECQL4 MBD4 RAD9B BRCA2 PMS2 CHEK2 DCLRE1C CDC25A XRCC3 ASCC3 SOX4 RMI1 UVSSA PARP1 POLI POLE BLM PARP2 PALB2 ERCC3 HLTF TOPBP1 CUL4A BRIP1 SMARCA4 DUT POLD3 CDC5L RBBP8 RAD51D MLH1 RAD50 POLA1 TP53 IDH1 POLG LIG1 SMC6 NSMCE3 HELQ NABP2 RAD52 RNF168 CLK2 WEE1 SMARCC1 RRM2 LIG3 YWHAG POLH UIMC1 FAAP24 PRKDC WRN FANCA POLE3 SMC5 NBN WDR48 OGG1 BCAS2 NHEJ1 APEX1 INO80 ERCC6 POLK KAT5 NFATC2IP HMGB2 BRCA1 PAXIP1 POLE2 DDB2 ERCC5 ATRX PARP4 GTF2H1 RNF169 RNF4 ERCC4 RRM2B PMS1 POLD1 RAD51 RAD23A MSH3 SHPRH PARG FANCD2 TDP1 NEIL3 RFC1 RMI2 POLQ XPC XRCC1 TYMS TCEA1 EXO5 REV3L RIF1 XRCC2 EME1 RFC2 UNG SPRTN TP53BP1 RAD51B EXO1 ATR RAD17 RTEL1 RAD23B CHAF1A TDG REV1 RFC5 YWHAE FANCM BARD1 RFC4 RAD1 ALKBH1
Column: 41598_2025_98989_MOESM10_ESM.xlsx-Sheet_1-CCNE2_related_genes_AND_DDR_Genes_NOT_HNSCCHNSCC_DDP

Genes (728): ELL PACRGL PTPN1 NFE2L1 BLOC1S6 OTUD6B PIGK YIPF6 RELA IFT56 DDX5 ELK1 NELFA DDX50 ZBTB40 ZNF181 TMEM59 RRP15 TEAD3 PRMT3 DARS1 IPO11 SKP2 RARS2 MRFAP1L1 DDX18 RREB1 RHBDF2 NEO1 VPS39 JKAMP SLC12A6 ZNF263 TM9SF4 CIAO2A ACO2 SLC41A1 TNFRSF10B TRUB1 APIP GATAD2B TFB2M GGH KDM5C DLD HSP90AA1 TRAPPC13 SNX19 MICB ACTL6A NUP42 BCL9L ARV1 YBX2 MRPL50 NDOR1 GABPA CENPC TMEM167A RNF213 ARHGAP11A GANAB SRSF1 AUH CASZ1 ZMPSTE24 PCNX3 DOCK7 B4GALT5 TAF6 G2E3 HEG1 PRPF18 HSPD1 KDSR H3-3A MTREX ZNF484 MAD2L1 NCOR2 PRORP SRFBP1 WIZ ZNF3 IMPA1 MICU2 PDS5B SMC2 DNAJC24 TANC2 CIBAR1 ATN1 CBLB SERTAD2 DNAJC8 CDH24 RAB43 CNNM3 CDC7 HNRNPU ZNF567 TSNAX AASDH MRPL39 TMA16 NUP35 C2CD5 FYCO1 YIPF4 PUS7L SNRPD3 LZIC MORF4L2 FAM234B LRRC40 HCN3 SLC35B3 LRPPRC CHAC2 UBA2 MIER1 SRSF6 ALMS1 PNO1 MRE11 MYCBP BAHD1 NEK1 CLCN6 ATXN2L ZRANB2 ABCC10 NCAPG TMEM214 MAPKBP1 RUBCN SAMD4B PBK RBM45 ACTR6 DPF2 PROSER3 RPE GNL3 NPC1 RUNDC1 MAP2K7 EXOSC8 LRCH4 UTP11 TRMO ZNF213 MTSS2 PSMC6 PHF14 LPGAT1 SHANK3 WIPF2 ATF6B PRRC2B CYB5R4 MDH1 MAP3K14 DDX46 RDX ERCC6L ZFAND3 OBI1 INTS8 ZNF207 TTC27 POFUT2 TMEM68 HSDL2 SHQ1 TMUB2 COPS5 ETFDH PI4K2B PPHLN1 LRIG1 TUBGCP6 WDTC1 AKAP13 RBM39 ATG5 FZD5 CBFA2T2 ACADM SCAF11 ZNF710 MARK2 IDE RIOK2 CEP78 SYNCRIP MTERF1 TTC33 POLR1F PRTFDC1 PAK1IP1 R3HDM2 KIF11 GEMIN2 CRY2 ETV6 CBX3 SRSF10 NOL11 ZFYVE16 ZNF335 TOP2A QSOX2 CHURC1 PRDX3 SREBF1 SPCS3 MAN2B2 ANGEL1 TMEM70 DCPH1 DTWD1 NDUFS1 GTPBP1 TMEM165 MEF2D MCM8 PAICS TMEM94 POM121C STT3B MRPL42 TMEM14A EFS COX11 COG1 SSR1 NEU3 CENPI LRRC37B NUP107 AHDC1 BTF3L4 CCNB1 CELSR2 SELENON HPRT1 FKTN USP45 ETAA1 VTA1 SLC23A2 WDR3 CAPZA2 ZNF592 ZFAND1 ZNF609 GPR180 TMEM268 ZNF500 NKIRAS2 HAT1 ERMP1 SPDYE2 HNRNPH1 FAM168A SUV39H2 CCDC138 ZC3H3 EMC1 HUWE1 AGGF1 KPNA2 POLR3B INTS2 CDC42BPB ZFAND4 UTP6 LENG8 NOL8 ATXN3 CLP1 GDI2 PEX26 DCUN1D4 ACAD10 KPNA3 MED21 VIPAS39 NCSTN ARL6IP6 METTL8 CACYBP RANBP10 ZNF638 SACM1L PLXNB2 LYSMD3 CALM2 CNNM2 LRR1 CEP63 ANKRD11 RAD51AP1 GCC1 AGPAT5 RBM12 UPF1 BCLAF1 BCL6 ZNF8 GOLGA2 APPBP2 GMFB RPGRIP1L PSMD1 CIP2A AFAP1 LAMA5 CLCN7 PSMC1 UBR4 ANO8 SDK1 BRMS1L EZH1 GNPAT LMNB1 TMEM106C DEPDC1 TIA1 BCORL1 SHCBP1 RNF40 UBE2O SCP2 CTDSP2 FAM117A NOP58 FAM114A2 SLC68A1 GLB1 COQ2 DHX29 ABI2 TIPIN SBNO2 RAB23 TRDMT1 LIN9 TRAF7 FBXO33 ZFP36L2 NASP PYROXD1 FOXJ2 STAG1 HNRNPR PRMT2IP PHKA2 SEPTIN7 ZDHHC6 RAB3D ZSWIM4 DHX15 ALKBH8 XPO4 FSAF1 PSMC2 ABCB10 TRIM4 NAT1 RAP2A MOB4 BAG6 CEBPZ DHX9 TMEM39B GCFC2 PDP2 GMIP AP5M1 UTP15 SF3B1 WDR35 DLGAP5 CENPN PXK BRD4 CPSF1 FBXO42 ZNF687 NDC80 SAYSD1 ITPR3 GTPBP10 PPIL3 TMCO1 SFPQ CEP97 CASP3 CENPK PAK4 PHF21A RLIG1 TCF20 NUCLEOLIN TMX1 MAT2B TTF1 FIRRM COA7 GPC2 SPIN3 MBD6 MAN2A2 LHFPL5 METTL18 C1GALT1C1 TRAK1 POLR2B PIGO ING3 ARL6IP1 DENND1B VANGL2 ZER1 EIF3E KCTD9 AMBRA1 FASTKD2 RPF1 ZNF516 CRTC3 PPIP5K2 WBP4 PDCL ZNF740 ATL3 TAF9B CETN3 LAMC1 KSR1 VPS36 SNX4 SOCS7 SRP9 POP1 HECTD4 SLC25A46 ESYT1 MR1 ECE1 ENOPH1 CNIH1 FUS HMGXB3 FAABTP DDX3X IGSF9 COA1 NOTCH1 MYNN ZNF267 VBP1 BCL2L11 ITGB3BP DDX1 ZNF496 CHP1 ABL1 SNAPIN THUMPD1 ZDHHC17 DBF4 GMNN PPWD1 PKD1 NOXRED1 ARL14EP CDK1 TRAM1 NOC3L ZNF146 SNX2 TOB2 USP11 UFL1 ANKS1A ANGEL2 SERBP1 MAFG SEH1L PDCD10 HSD17B4 CCDC134 COMMD10 CNNM4 SALL2 RFX1 ATG4C TIMM21 TEX30 HSPA14 KCTD3 SUSD6 STAG3 HS2ST1 RANBP6 FOXP4 DAG1 CCDC121 NEDD4L FCF1 FAIM PRR12 FXR1 NXT2 CNOT7 SRPK1 SHLD2 SETD9 MAML1 SEPTIN8 NCKIPSD SREBF2 MMAA SMG5 RMDN1 TRMT10A IRF2BPL FBXO3 ARHGAP33 H2AZ1 ANLN SLC44A2 ATG9A CKLF KMT2B BICRA CDC42 STRN4 SPTBN1 RBM18 CRBN ZNF189 APOBEC3C HSPG2 LDLR NUDT12 NSUN3 MATR3 METTL4 PDPR TRA2B VDAC3 ZNF362 DERA MRRF PEX2 NHSL1 SYVN1 WDR75 POLR2A N4BP2L2 TJAP1 SAR1B DEDD RHBDD1 METAP2 CEP68 BUB1B PPIL1 PYGO2 NSL1 PLXNB3 CARNMT1 ADCY9 VPS41 GPATCH11 FAM111B MARF1 SPDL1 ZNF223 ZNF70 SRSF3 C14orf93 HDAC2 ZMIZ1 CAND1 ZWINT TOP2B CDKN3 NAA35 E2F2 ATP13A1 POC5 DGKZ UTP18 CTC1 ATXN2 ERN1 SPC25 CRAMP1 STXBP4 GINS2 UNC50 NDC1 FASN THOC1 H6PD REXO1 SYCP2 MKRN1 MTMR3 CIZ1 KMT2D PDSS1 ALG6 COPS2 ZNF333 VMA21 HIC2 NUF2 DYNC1H1 ESCO2 SCAI ZMIZ2 BORA USP20 PHF5A CNOT3 SRSF2 CCT8 ACTMAP RERE TBC1D2B KIAA1958 RPGR KIF21B EXOSC9 TULP3 PAPOLA CHUK MCM6 CWF19L1 C11orf58 AQR RABL3 MAN2B1 BAZ2A LPCAT3 DUSP12 HAUS1 FAM219B PELI1 ELMOD2 AMD1 PRIM1 PRPF40B LRIG2 TEFM PTPN23 SRSF7 G3BP2 ALG13 PTPRF SLF1 VRK1 GNL2 NUP133 PRRC2A CMPK1 KIAA1143 TRMT10C COPS4 AKNA XPO1 BRD3 FOXK2 FNBP1 MTERF3 RETSAT PPIP5K1 CKS2 TGDS ZNF526 SRP72 ZC3H7B HNRNPM NDE1 MED12 MOB1A ASF1A MRPL35 PER2 FASTKD3 TRA2A STRADA GLO1 COX20 LUC7L3 ACVR1B SLC25A25 ANP32E TATDN3 SRBD1 PCGF2 KIF15 AMMECR1L TSLIG3B SCAP HNRNPA2B1 STAT5B TSC2 THUMPD2 ALDH6A1 DUSP16 MIDEAS HDAC6 TWF1 RIC8B SEC62 PGM3 GTPBP2 EIF4E TNRC18 DPY19L4
Column: 41598_2025_98989_MOESM10_ESM.xlsx-Sheet_1-CCNE2_related_genes_AND_HNSCC_HNSCC_DDP_NOT_DDR_Genes

Genes (16): PER1 NSMCE4A RBX1 POLM XRCC4 RECQL5 MUS81 POLE4 CETN2 CCNH GADD45A TDP2 EME2 POLL RPA3 PLK3
Column: 41598_2025_98989_MOESM10_ESM.xlsx-Sheet_1-DDR_Genes_AND_HNSCC_HNSCC_DDP_NOT_CCNE2_related_genes

Genes (38): MSH6 CUL5 TTK FANCB RAD51C RAD18 RAD54B MUTYH ERCC8 UBE2V2 DNA2 FANCL PLRG1 HERC2 XRCC5 MNAT1 HMGB1 MORF4L1 PARPBP RNMT SLX4 RECQL MDC1 SETMAR RFC3 PPP4R2 CUL3 RRM1 UBE2N FEN1 DCLRE1B BRCC3 USP1 PCNA FANCE CHEK1 MSH2 UBE2T
Column: 41598_2025_98989_MOESM10_ESM.xlsx-Sheet_1-CCNE2_related_genes_AND_DDR_Genes_AND_HNSCC_HNSCC_DDP

Genes (37): MSH6 DNA2 UBE2V2 ERCC8 RECQL FANCE PARPBP SLX4 RRM1 UBE2T TTK RAD51C RAD54B MSH2 MUTYH MDC1 CCNE2 CUL3 CUL5 USP1 BRCC3 UBE2N MNAT1 DCLRE1B FANCB PCNA RFC3 RNMT HMGB1 FANCL RAD18 CHEK1 MORF4L1 SETMAR XRCC5 FEN1 HERC2
Column: 41598_2025_98989_MOESM11_ESM.xlsx-Sheet1-node1; 41598_2025_98989_MOESM11_ESM.xlsx-Sheet1-node2

Genes (35): MDC1 PPP4R2 FANCL SLX4 MSH6 FANCB UBE2T HMGB1 PLRG1 FANCE UBE2N RAD18 PCNA RFC3 PARPBP HERC2 RECQL MNAT1 RRM1 DNA2 SETMAR CUL5 MSH2 TTK CHEK1 MUTYH RNMT DCLRE1B FEN1 RAD54B CUL3 MORF4L1 BRCC3 RAD51C ERCC8
Column: 41598_2025_98989_MOESM12_ESM.xlsx-Sheet_1-var2

Paper: PMC12019345
